Gene lists read by software from the paper's tables and supplementary files (Rummagene). Names were converted to human gene symbols, whatever the organism studied; row order is not kept.

Genes (12): COX15, COX17, COX5B, MT-CO1, MT-ND4, NDUFA5, NDUFAB1, NDUFS1, NDUFS5, NDUFS6, NDUFV1, NDUFV2
Column: MBT2-16-448-s002.xlsx-Table_S4-Unnamed_2
Caption: submitted to diverse public databases, and 59,249 unigenes (85.99%) matched functionally annotated genes (Table **S1**)  Appendix S1  Click here for additional data file

Paper: PMC9871529
